Paper: PMC4619884
Source: Rummagene, which extracts columns of genes from supplementary tables. Genes are given as human symbols even where the study used another organism, and not in the table's order.

Column: pbio.1002286.s001.xls-Supp_Table_1-Unnamed_3
Caption: Raw numerical values for all quantitative analyses in the main and supplementary figures.Raw values from Fig 2B and 2C; Fig 3C, 3D and 3G; S3B–S3E Fig; Fig 4B–4I and 4K; S4B and S4C Fig; Fig 5B–5D; Fig 7B–7E and 7G; S5A and S5B Fig; Fig 8A, 8C and 8E; S6B Fig; Fig 9B–9F; S1 Table. Each figure is separated into different worksheet.(XLS)  Click here for additional data file
Genes (82): VDAC2, MAG, ARPC5, SV2B, FLOT1, GNAO1, SPTAN1, BSN, SLC32A1, VDAC3, NEFM, CSRP1, WASF1, DLG3, LASP1, SYT1, SV2A, ABL2, NFASC, WDR7, NCAM2, RAB3C, SEPTIN4, RPN2, SEPTIN3, PSD3, SPTBN1, AMPH, DMXL2, NSF, AP2B1, RGS7, CRIP2, CDV3, CAP1, NCAM1, CADM3, CNTN1, GNAZ, DDOST, GRIK5, SEPTIN6, SEPTIN9, GPHN, CAMKV, RHOA, VAPB, LY6H, DNM1L, SYN1, RHOG, AP2M1, PLCB1, SEPTIN5, RAB35, CD47, AAK1, ADCY5, STX12, SORBS3, NEFL, GFAP, CAPZB, GNAQ, EEF1A1, MGST3, ATP6V0A1, VPS35, AP2A1, PLPP3, RAB5C, NTM, KIFAP3, IGSF8, SEPTIN7, AP2A2, SNAP91, CNR1, SIRPA, ANK2, GRIN1, RAC1
